Source: Rummagene, which extracts columns of genes from supplementary tables. Genes are given as human symbols even where the study used another organism, and not in the table's order.

Genes (252): ABCC1 ABCD3 ABTB3 AFF1 AHI1 AKAP10 AKT3 AMBRA1 ANKIB1 ANKRD28 ANKUB1 AP3S2 ARB2A ARHGAP26 ARID2 ARIH1 ASAP1 ASB3 ATG7 ATP11B ATP8A1 ATP9B ATXN1 AUH B3GLCT BACH2 BICDL1 BICRAL BRAF BTBD9 BTRC CACUL1 CAMK1D CBFB CBLB CCNH CDKAL1 CHFR CLASP1 CLASP2 CLIP4 CMSS1 CNOT6L COG5 COP1 CRY1 CYSTM1 DCAF10 DEAF1 DEF6 DENND4A DGCR2 DIPK1A DNHD1 DNM2 DOP1A DPYD EPS15 EXOC5 FAAH2 FAM120B FAM169A FAM222B FAM3C FAR1 FBXL20 FBXO38 FILIP1L FLI1 FNDC3A FTO FYN GAB2 GABPB1 GATAD2B GCN1 GFPT1 GNG2 GPR107 GPRIN3 GRAP2 GRK5 H1-4 HABP4 HECTD4 HERC1 HIPK2 HIVEP3 HOOK2 HPCAL1 IL32 INPP4A INPP5A ITK ITPRIP KDM3B KIAA0319L KLF12 KLHL20 KLHL5 KMT2C LDLRAD4 LMBR1 LRCH3 LRRC8D LY75 MACO1 MAN1C1 MAP2K4 MAP3K14 MAPK14 MAPK8IP3 MAPRE2 MARCHF3 MARK3 MCM9 MED27 MLLT10 MMS19 MNAT1 MON2 MRPS28 MT-ND4L MT-ND6 MTMR1 MYO9B NCOA1 NCOA2 NCOA5 NDFIP1 NEK1 NELL2 NFAT5 NFATC1 NR2C2 NRF1 NT5C2 NUP98 PAN3 PARP4 PBX3 PBX4 PDE3B PHF21A PHLDB3 PI4KA PIK3R5 PKIA PLCL1 PLPP1 PPP1R16B PPP3CB PPP3R1 PRKCH PRKCQ PSMD5 PSME4 PTBP2 PTK2 PTPRJ RAB10 RAB11A RABGAP1 RAD54L2 RAP1A RAPGEF6 RASA1 RASA3 RFTN1 RFX7 RIC1 RNF111 RNF34 RNF38 RNGTT RPS26 RRAS2 RREB1 RTTN S100A11 SCML4 SERINC5 SERPINB9 SFMBT2 SH3D19 SIDT1 SIK3 SIPA1L1 SKI SLC23A2 SLC25A12 SLC30A7 SLC30A9 SLC9A8 SMURF1 SNX25 SNX9 SOS1 SP140 SPPL3 SREBF2 SSH2 STAG1 STAT4 STRN3 STX18 SUCLA2 SUPT6H SYTL2 SYTL3 TBL1X TBL1XR1 TCF12 TGFBR2 TM9SF4 TMEM107 TMEM131 TMEM181 TMEM267 TMEM41B TMX2 TNRC6A TRAPPC11 TRAPPC13 TXNRD1 UBAC2 UBE2E1 UBE2E2 UBR1 UMAD1 USP20 VPS13D VWA8 WASHC5 WDPCP WDR37 WWOX WWP2 XPO4 XPO7 YY1AP1 ZCCHC17 ZEB1 ZER1 ZFAND3 ZHX2 ZNF14 ZNF611 ZNF682 ZNF789 ZNF814 ZSWIM6
Column: jci-134-177492-s269.xlsx-CD4-CD4_1

Genes (378): ABCA1 ABCC1 ABCG1 ABTB3 ADK AFF3 AGO2 AGPAT5 AGTPBP1 AHI1 AKT3 AMBRA1 ANAPC10 ANK3 ANKRD11 ANKRD13C ANKRD17 ANKRD28 ANKRD44 ARB2A ARHGAP15 ARHGEF7 ARID1B ARID2 ARIH1 ARL4C ATP11B ATP8A1 ATXN1 B3GNT2 BABAM2 BACH2 BICDL1 BICRAL BMAL1 BRD4 BTBD9 C16orf54 C2CD5 CAB39 CAMK1D CAMK4 CAPZA1 CBLB CCDC91 CCND3 CCNY CD247 CDC42SE2 CDKAL1 CFL2 CHIC2 CITED4 CLASP1 CLASP2 CMSS1 CMTM8 CNOT6L COA1 COG5 COP1 CORO7 CREB1 CREBBP CREM CRY1 CSGALNACT1 DDX50 DEAF1 DENND4A DIPK1A DIS3L2 DNM2 DOCK10 DOCK8 DOCK9 DPYD DUSP16 DYM EFR3A EHMT1 EIF2AK3 ELL2 EPS15 ERC1 ESYT2 EXOC4 EXOC6B FAF1 FAM177A1 FAM222B FAR1 FBXL17 FBXL20 FBXO11 FBXO28 FBXO32 FBXO34 FBXW11 FLNB FOXK1 FOXN3 FOXO1 FOXO3 FRS2 FYN GATAD2B GLCCI1 GLYR1 GMEB2 GNAQ GNB1 GNB5 GNG2 GOLPH3 GRAP2 GRK5 H1-2 H1-3 H1-4 HELB HERC1 HERC3 HIP1R IFIH1 IFIT2 IGF1R IL32 IMMP2L INPP5D IRS2 ITCH ITFG1 ITPKB ITPR2 KCMF1 KDM3B KDM4C KDM6A KDM6B KDM7A KLF12 KLF2 KLHL5 KMT2C KPNA1 LMBR1 LMBRD1 LPP LRBA LRRFIP1 LUC7L2 LYST MACO1 MAD1L1 MAP2K4 MAP3K2 MAPK1 MAPK8 MAPRE2 MARCHF3 MARCHF6 MBD5 MBTD1 MED13L MGAT5 MICU2 MIDN MKLN1 MON2 MPP7 MPZL3 MRTFA MSI2 MT-ND4L MT-ND6 MTMR3 MTMR6 MYADM MYC NCOA1 NCOA2 NCOA5 NELL2 NFKBIZ NR3C1 NR3C2 NR4A2 NRF1 NSMCE2 NT5C2 NUP98 OSBPL8 P2RY8 PAN3 PASK PCED1B PCSK5 PDCD4 PDCD6IP PDE3B PELI2 PER1 PFKFB3 PHACTR4 PI4KA PIAS1 PICALM PIK3R5 PIM1 PITPNC1 PLCG2 PLCL1 PLCL2 PLEKHA2 PLEKHB2 PLK3 POGZ POU2F1 PPM1B PPP1CB PPP1R12A PPP1R16B PPP3CB PPP3R1 PPP6R3 PRDX2 PRKCA PRKCB PRKCH PSMD5 PSME4 PTK2 PTPRE PTS PUM1 PUM2 R3HCC1L RAB11A RAB22A RAB3GAP2 RABEP1 RABGAP1 RABGAP1L RALA RALGAPA1 RALGAPA2 RANBP9 RAP1A RAPGEF1 RASA3 RASGEF1B RASSF3 RB1 RBMS1 RELB RELL1 REPS1 RETREG1 REV3L RFFL RFTN1 RFX3 RFX7 RGCC RIC1 RIPK1 RNF111 RNF13 RNF34 RNF38 RNGTT RPS6KA3 RPS6KA5 RPTOR RRAS2 RRP1B S100A4 SAMSN1 SCAF8 SCAPER SCFD1 SCLT1 SCML1 SCML4 SEC24B SERINC5 SFMBT2 SH3D19 SIAH1 SIK3 SIPA1L1 SIRAL2 SKAP1 SKI SKIL SLC23A2 SLC25A26 SLC30A9 SLMAP SMAD7 SMURF1 SMURF2 SMYD3 SNX13 SNX29 SNX9 SOCS3 SOS1 SPIN1 SPPL2A SPPL3 SRPK2 SS18 SSBP2 SSH2 ST3GAL5 STAG1 STIM1 STT3B STX5 SYAP1 SYTL3 TAF1 TAF4B TBC1D15 TBC1D22A TBL1X TBL1XR1 TCF12 TCF20 TGFB1 TGFBR2 TGIF2 TLK1 TMCC1 TMEM107 TMEM131 TMEM245 TNFAIP3 TNIK TNKS TNRC6A TNRC6B TNRC6C TP53INP1 TRAF3 TRIM8 TXNIP TYW1 UBAC2 UBAP1 UBE2E1 UBE2E2 UBE2R2 UBR5 USP25 USP36 USP9X VPS13B VPS37B WWOX XPO4 YAF2 YES1 YPEL5 ZBTB20 ZDHHC20 ZEB1 ZFAND3 ZFAND6 ZFP36 ZHX2 ZNF148 ZNF331 ZNF33A ZNF708 ZNRF2
Column: jci-134-177492-s269.xlsx-CD4-CD4_2

Genes (2267): AAK1 AAMP AASDHPPT AATF ABHD14B ABLIM1 ABRACL ABTB1 ACAA1 ACADVL ACAP1 ACAP2 ACBD3 ACO2 ACTB ACTG1 ACTN1 ACTR1A ACTR1B ACTR3 ADA ADD1 ADD3 ADGRE5 ADH5 ADI1 ADIPOR1 ADNP ADNP2 ADRM1 ADSS2 AEBP2 AGFG1 AGGF1 AGTPBP1 AHCTF1 AHR AIMP1 AKAP8 AKNA AKR1A1 AKR1B1 AKT2 AKT3 ALDH9A1 ALDOA ALKBH5 ALKBH7 AMD1 AMZ2 ANAPC11 ANGEL2 ANK3 ANKH ANKHD1 ANKRD10 ANKRD11 ANKRD28 ANKRD49 ANP32B ANXA1 ANXA11 ANXA6 ANXA7 AP1G1 AP1M1 AP2M1 AP2S1 AP3M2 AP3S1 APBB1 APBB1IP APEH APEX1 APH1A APP APPL2 APTX AQP3 AQR ARB2A ARCN1 ARF1 ARF4 ARF5 ARF6 ARFGEF1 ARFGEF2 ARHGAP30 ARHGAP4 ARHGAP45 ARHGAP5 ARHGAP9 ARHGDIA ARHGDIB ARHGEF1 ARHGEF2 ARHGEF3 ARHGEF7 ARID1B ARID4B ARID5A ARIH1 ARK2N ARL16 ARL2BP ARL4A ARL5A ARL6IP1 ARL6IP5 ARLN ARPC1B ARPC2 ARPC3 ARPC4 ARPC5 ARPP19 ARRB2 ARRDC2 ARRDC3 ASB3 ASCC2 ASCC3 ASF1A ASXL1 ATAD2 ATF2 ATF4 ATF6B ATF7IP2 ATG14 ATG3 ATG4B ATIC ATL2 ATM ATOSA ATP11B ATP1A1 ATP1B3 ATP5F1A ATP5F1B ATP5F1D ATP5IF1 ATP5MC1 ATP5MC2 ATP5MC3 ATP5ME ATP5MF ATP5PB ATP5PD ATP5PO ATP6AP1 ATP6AP2 ATP6V0B ATP6V0C ATP6V0D1 ATP6V0E1 ATP6V0E2 ATP6V1F ATP8A1 ATP9B ATR ATXN1 ATXN10 ATXN7 ATXN7L3B AUP1 AURKAIP1 B2M B3GAT3 B3GNT2 B4GALT3 BACC1 BACH1 BAG1 BAG3 BAG6 BANF1 BATF BAZ1A BAZ1B BAZ2A BCAP31 BCAS2 BCCIP BCL10 BCL11B BCL2 BCL2L11 BCL7C BCLAF1 BET1L BEX3 BFAR BICDL1 BIN1 BIN2 BIRC2 BIRC6 BLCAP BLTP1 BMAL1 BMI1 BNIP3 BNIP3L BOD1L1 BRAF BRD1 BRD10 BRD2 BRD7 BRD9 BRI3 BRIX1 BRK1 BROX BSG BST2 BTBD9 BTN3A2 BUB3 C12orf57 C15orf40 C15orf61 C16orf54 C18orf32 C19orf25 C19orf53 C1orf162 C1orf56 C5orf24 C6orf89 C8orf33 CALCOCO2 CALM3 CALR CAMK2D CAMK4 CAMLG CAND1 CANX CAP1 CAPZA1 CAPZB CASK CASP8 CBX4 CBX5 CCAR2 CCDC124 CCDC167 CCDC186 CCDC57 CCDC59 CCDC6 CCDC69 CCDC88C CCDC90B CCDC91 CCDC93 CCND3 CCNDBP1 CCNG1 CCNI CCNL1 CCNT2 CCNY CCPG1 CCR7 CCT2 CCT3 CCT4 CCT5 CCT6A CCT7 CCT8 CCZ1 CD247 CD27 CD2AP CD37 CD3D CD3E CD3G CD4 CD40LG CD5 CD52 CD53 CD55 CD6 CD7 CD74 CD81 CD83 CD96 CD99 CDC14A CDC25B CDC26 CDC37 CDC37L1 CDC42 CDC42SE1 CDC42SE2 CDIPT CDK13 CDK2AP2 CDK5RAP3 CDKAL1 CDKN1B CDKN2D CDR2 CDV3 CEBPB CEBPZ CEMIP2 CENATAC CENPC CENPV CEP135 CEP57 CEP85L CEP95 CERS6 CFL1 CFL2 CGGBP1 CHCHD10 CHD1 CHD2 CHD6 CHD8 CHI3L2 CHLSN CHMP1B CHMP3 CHMP4A CHMP5 CHMP7 CHTF8 CHTOP CHURC1 CIAO1 CIAO2A CIAO2B CIB1 CIRSR CITED4 CKAP2 CLASRP CLDND1 CLEC2B CLEC2D CLK1 CLK3 CLK4 CLN5 CLNS1A CLPP CLPTM1 CLTA CLTB CMSS1 CMTM3 CMTM7 CMTM8 CNBP CNIH1 CNIH4 CNN2 CNOT1 CNOT6L CNPPD1 CNPY2 CNPY3 CNST COG1 COG3 COMMD1 COMMD3 COMMD7 COPA COPB1 COPB2 COPS2 COPS5 COPZ1 COQ10B COQ7 COQ8A CORO1A CORO1B CORO7 COTL1 COX16 COX19 COX20 COX4I1 COX5A COX6A1 COX6B1 COX7A2L COX8A CPNE3 CPSF7 CRCP CREBBP CREBRF CREBZF CREM CRLF3 CRTC2 CRYBG1 CSGALNACT2 CSK CSKMT CSNK1E CSNK1G3 CSNK2A1 CSNK2A2 CSNK2B CSRNP1 CSTB CTCF CTDSP1 CTDSPL2 CTSB CTSC CTSL CUEDC2 CUL2 CUL3 CUL4A CUTA CUTC CWC15 CWF19L1 CWF19L2 CYB5R3 CYBA CYBC1 CYC1 CYFIP2 CYLD CYTH4 CYTIP DAD1 DAP3 DARS1 DAZAP2 DBF4 DBI DBNL DCAF11 DCAF7 DCK DCTN2 DCTN3 DCTN6 DCUN1D1 DCUN1D5 DCXR DDHD1 DDIT3 DDIT4 DDOST DDRGK1 DDX1 DDX17 DDX21 DDX24 DDX39A DDX39B DDX3X DDX3Y DDX46 DDX5 DDX52 DDX54 DDX56 DDX6 DECR1 DEF6 DEGS1 DENND11 DENND1C DENND2D DENND4A DENND6A DGCR6L DGKA DGUOK DHPS DHX36 DHX40 DHX8 DHX9 DICER1 DIP2A DIS3 DLG1 DMAC1 DNAJA1 DNAJA2 DNAJA3 DNAJB1 DNAJB14 DNAJB6 DNAJC15 DNAJC19 DNAJC21 DNAJC4 DNM1L DNMT1 DNPEP DNPH1 DOCK2 DOK2 DPM1 DPP7 DPP8 DPY30 DRAM2 DRAP1 DRG1 DUS1L DUSP1 DUSP8 DUT DYNC1LI2 DYNLL2 DYNLRB1 DYRK1A DYRK2 EAPP EBPL ECHDC1 EDEM3 EEA1 EEF1A1 EEF1D EEF1E1 EEF1G EEF2 EHD1 EHMT1 EID1 EIF1 EIF1AY EIF2AK2 EIF2D EIF3B EIF3F EIF3G EIF3H EIF3I EIF3J EIF3L EIF3M EIF4A1 EIF4B EIF4G1 EIF6 ELAVL1 ELK4 ELL2 ELMO1 ELOF1 ELOVL5 EMC10 EMC4 EMD EMG1 EMP3 ENO1 EP300 EP400 EPC2 EPHX2 EPN1 EPRS1 ERBIN ERGIC3 ERH ERLEC1 ERO1A ERVK3-1 ESCO1 ESYT1 ESYT2 ETF1 ETFB ETFRF1 ETHE1 ETS1 EVI2A EVI2B EVL EWSR1 EXOSC1 EXOSC10 EXOSC6 EZH2 EZR FAAP20 FAM107B FAM117B FAM133B FAM13B FAM162A FAM168B FAM174C FAM177A1 FAM76B FAR1 FASTKD2 FBL FBLN7 FBXL3 FBXO11 FBXO33 FBXO7 FBXW4 FBXW5 FBXW7 FCMR FDFT1 FDPS FGD3 FKBP1A FKBP2 FKBP8 FLI1 FLOT1 FLOT2 FLT3LG FNBP1 FNDC3A FNIP1 FOSB FOXJ3 FOXK1 FOXN2 FOXN3 FOXO1 FTH1 FUBP1 FUNDC2 FXR1 FXYD5 FYB1 FYRD1 G2E3 GABARAP GABARAPL2 GADD45A GADD45B GALNT1 GANAB GAPDH GARRE1 GATA3 GATAD2A GATAD2B GBP2 GBP4 GDI1 GDI2 GHITM GID8 GIMAP2 GIMAP4 GIMAP6 GIMAP7 GIT2 GLG1 GLIPR1 GLOD4 GLRX GLRX5 GLS GLTP GLUD1 GMCL1 GMIP GMPS GNA13 GNAQ GNAS GNB1 GNB2 GNG5 GNL1 GNL3 GNPAT GNPTAB GNPTG GOLGA4 GOLGA8A GOLGA8B GOLGB1 GOLPH3 GOPC GORASP2 GOSR1 GPATCH2L GPBP1 GPCPD1 GPI GPR132 GPR174 GPR183 GPS2 GPSM3 GPX4 GRAP GRAP2 GRB2 GRINA GRPEL1 GRSF1 GSPT1 GSTK1 GSTO1 GSTP1 GTF2F1 GTF3C4 GTPBP4 GTPBP6 GYPC GZMM H1-10 H1-2 H1-3 H1-4 H2AC11 H2AC15 H2AC20 H2AC6 H2AX H2AZ1 H3-3A H3-3B H3C4 H4C3 HABP4 HADHA HADHB HAGH HARS1 HAUS3 HAUS6 HAX1 HBS1L HCLS1 HDAC1 HDAC2 HDAC3 HDAC7 HDIP1 HDLBP HEBP2 HECA HELB HELZ HERPUD2 HEXIM1 HIGD2A HIP1R HIPK1 HIVEP1 HK1 HLA-A HLA-B HLA-C HLA-E HLA-F HM13 HMGA1 HMGB2 HMGN4 HMGXB4 HMOX2 HNRNPAB HNRNPD HNRNPF HNRNPH1 HNRNPH2 HNRNPH3 HNRNPL HNRNPM HNRNPU HNRNPUL1 HPCAL1 HPS1 HSD17B10 HSD17B11 HSF1 HSF2 HSP90B1 HSPA4 HSPA8 HSPB1 HSPD1 HTATSF1 HUS1 HYCC2 IAH1 IARS2 ICA1L ICAM2 ICE1 ID2 ID3 IDH2 IDH3G IDI1 IER2 IER5 IFI16 IFIH1 IFIT2 IFITM1 IFITM2 IFITM3 IFNGR2 IFRD1 IKZF5 IL10RA IL16 IL17RA IL21R IL27RA IL2RG IL32 IL4R IL6ST IL7R ILF2 ILF3 IMMT IMP3 IMP4 IMPDH2 ING2 ING3 INO80D INO80E INPP4B INPP5D INPP5K INSIG1 INTS10 INTS11 INTS6 IP6K1 IPO5 IQCB1 IRAK4 IREB2 IRF1 IRF2 IRF2BP2 IRF9 IRS2 ISCA1 ISCU ISG15 ISG20 ISG20L2 ISY1 ITCH ITFG2 ITGA5 ITGB2 ITGB7 ITK ITM2A ITM2B ITPKB ITSN2 IVNS1ABP JAGN1 JAK1 JAK3 JMJD1C JMY JOSD1 JUN JUND KANSL1 KANSL2 KAT6A KAT6B KAT7 KAT8 KBTBD2 KCMF1 KCNA3 KCNAB2 KDELR1 KDELR2 KDM2A KDM6A KDM6B KDSR KGD4 KHDRBS1 KIAA1143 KIAA1191 KIF20B KIF22 KIF2A KLC1 KLF12 KLF13 KLF2 KLF3 KLF9 KLHDC3 KMT2A KPNA4 KPNA5 KPNB1 KRAS KRCC1 KRR1 KRTCAP2 KTN1 KXD1 LAGE3 LAMP1 LAMTOR1 LAMTOR2 LAMTOR4 LAPTM4A LAPTM5 LARP7 LARS1 LAT LBH LCK LCMT1 LCOR LCP1 LCP2 LDHB LDLRAP1 LEF1 LETMD1 LIMD2 LIME1 LITAF LLPH LMAN1 LMAN2 LMBR1L LMF2 LPXN LRP10 LRPAP1 LRRC37B LRRC8C LRRFIP1 LRRN3 LSM10 LSM2 LSP1 LTA4H LTAP1 LTB LTV1 LY6E LY9 LYPLA1 LYPLA2 LYSMD2 LYSMD3 M6PR MACF1 MAD1L1 MAF1 MAGED2 MAGEH1 MALT1 MAML2 MAN2A1 MANF MAP2K2 MAP3K1 MAP3K12 MAP3K2 MAP3K3 MAP4K2 MAP4K4 MAP7D1 MAPK1IP1L MAPK6 MAPK8 MAPKAPK2 MAPRE2 MARCHF7 MARCKSL1 MARK3 MAT2B MBD2 MBIP MBNL2 MBTPS1 MCM7 MCPH1 MCRS1 MCUB MDFIC MDH1 MDH2 MDM4 MEA1 MEAF6 MECP2 MED13 MED13L MED14 MED15 MED21 MED23 MED6 MEF2A MEI1 MESD METAP2 METTL16 METTL17 METTL26 METTL5 MEX3C MFF MFNG MFSD11 MGAT1 MGMT MGST3 MICOS10 MICOS13 MIDN MIEN1 MIER1 MIGA1 MITD1 MKLN1 MKNK2 MLF2 MLLT3 MLLT6 MLX MOB1A MOB2 MOB4 MORC3 MPC1 MPG MPHOSPH10 MPHOSPH8 MPHOSPH9 MPLKIP MPZL3 MRFAP1L1 MRPL10 MRPL14 MRPL16 MRPL18 MRPL20 MRPL21 MRPL24 MRPL3 MRPL34 MRPL37 MRPL38 MRPL4 MRPL43 MRPL44 MRPL45 MRPL47 MRPL51 MRPL52 MRPS16 MRPS18B MRPS2 MRPS21 MRPS24 MRPS26 MRPS34 MRPS5 MRPS6 MRPS7 MRTFA MSI2 MSL2 MSN MT-ATP6 MT-ATP8 MT-CO2 MT-CO3 MT-CYB MT-ND1 MT-ND2 MT-ND3 MT-ND4 MT-ND5 MT-ND6 MT1X MT2A MTA2 MTMR14 MTMR6 MTREX MVP MXD4 MXI1 MYADM MYC MYDGF MYG1 MYH9 MYL12A MYL12B MYL6 MYLIP MYO1G MYO9B MYSM1 MZT2A MZT2B N4BP1 N4BP2L2 NAA20 NAAA NAE1 NAF1 NAMPT NAPA NARF NAXE NBDY NBPF19 NCBP2AS2 NCF1 NCK1 NCK2 NCKAP1L NCOA3 NCOA4 NCOA7 NCOR1 NDFIP1 NDUFA12 NDUFA13 NDUFA3 NDUFA7 NDUFA8 NDUFA9 NDUFAF3 NDUFAF6 NDUFB1 NDUFB10 NDUFB11 NDUFB2 NDUFB3 NDUFB4 NDUFB5 NDUFB6 NDUFB8 NDUFB9 NDUFC2 NDUFS2 NDUFS5 NDUFS7 NDUFS8 NDUFV1 NDUFV2 NECAP1 NEDD8 NEK9 NELFCD NELFE NENF NET1 NFATC1 NFATC2 NFATC3 NFKB1 NFKB2 NFRKB NHERF1 NHP2 NINJ1 NKTR NLRC3 NLRP1 NME2 NME4 NMT1 NOA1 NOB1 NOC2L NOG NOLC1 NONO NOP10 NOSIP NPC2 NPEPPS NPHP3 NR1D2 NR1H2 NR3C1 NRBF2 NRBP1 NRDC NRIP1 NSD1 NSFL1C NSMCE1 NSMCE3 NSRP1 NSUN5 NSUN6 NT5C3A NTMT1 NUBP2 NUCB1 NUCB2 NUCLEOLIN NUDC NUFIP2 NUMA1 NUP107 NUP153 NUP54 NUP58 NUP88 NUP98 NUTF2 OAZ1 OCIAD1 OCIAD2 ODC1 OGA OGFR OLA1 OPA1 ORMDL1 ORMDL3 OS9 OSBP OSER1 OSGEP OSGIN2 OSTC OSTF1 OTUB1 OTUD1 OTUD4 OTUD5 OTULIN OXA1L OXLD1 P2RY8 P4HB PA2G4 PABPC1 PACS1 PAFAH1B2 PAIP1 PAK2 PAN3 PARK7 PARL PARP1 PASK PAXBP1 PAXX PBRM1 PBXIP1 PCBP1 PCBP2 PCED1B PCM1 PCMT1 PCNX1 PDAP1 PDCD10 PDCD2 PDCD4 PDCD5 PDCD6 PDCD6IP PDCD7 PDE4B PDE7A PDIA3 PDIA6 PDS5A PDS5B PEF1 PET100 PET117 PEX16 PFDN1 PFDN2 PFKFB3 PFKL PFN1 PGAM1 PGK1 PGLS PGM2L1 PGP PGRMC2 PHB1 PHB2 PHC3 PHF1 PHF10 PHF3 PHLDB3 PHYKPL PI4KB PIGC PIGH PIGT PIH1D1 PIK3C2A PIK3CA PIK3CD PIK3R1 PIM1 PIM2 PIN1 PIP4K2A PIP4P1 PJA2 PKM PKN2 PLAAT4 PLCG1 PLCG2 PLCL1 PLCL2 PLD3 PLEC PLEKHB2 PLEKHF2 PLEKHJ1 PLEKHO1 PLK3 PLP2 PMAIP1 PMF1 PMPCB PNKD PNO1 PNPLA2 PNPLA8 PNRC1 POGZ POLD4 POLDIP2 POLR1F POLR1H POLR2E POLR2F POLR2G POLR2J POLR2J3 POLR2L POLR3GL PPCS PPDPF PPIA PPIB PPIE PPIH PPIL4 PPIP5K2 PPM1B PPM1G PPP1CA PPP1CC PPP1R10 PPP1R11 PPP1R14B PPP1R15B PPP1R18 PPP1R35 PPP2R1A PPP2R2D PPP2R5A PPP2R5C PPP3CC PPP3R1 PPP4C PPP4R3A PPP6C PPP6R2 PPT1 PPTC7 PQBP1 PRCC PRDM2 PRDX1 PRDX2 PRDX5 PRELID1 PREPL PRKAA1 PRKAG2 PRKAR1A PRKAR2A PRKCA PRKCB PRKCH PRKCI PRKCSH PRKD3 PRKRIP1 PRMT1 PRMT2 PRNP PRORP PRP4K PRPF18 PRPF19 PRPF31 PRPF38A PRPF6 PRPF8 PRR13 PRRC2A PSAP PSIP1 PSMA1 PSMA2 PSMA5 PSMA7 PSMB10 PSMB2 PSMB3 PSMB4 PSMB5 PSMB8 PSMB9 PSMC4 PSMC5 PSMD11 PSMD13 PSMD2 PSMD3 PSMD4 PSMD8 PSME1 PSME2 PSME4 PSMF1 PSMG3 PTAR1 PTBP1 PTBP2 PTCD3 PTDSS1 PTEN PTP4A1 PTP4A2 PTPMT1 PTPN2 PTPN6 PTPRA PTPRC PUF60 PUM2 PURB PXN PYROXD1 PYURF QKI QRICH1 R3HDM2 R3HDM4 RAB10 RAB11B RAB11FIP2 RAB1B RAB21 RAB22A RAB29 RAB30 RAB5A RAB5B RAB5C RAB6A RAB7A RAB8A RAB8B RAC1 RAC2 RACK1 RAD21 RAD23A RAD23B RALY RAMAC RAN RANBP2 RANBP6 RANBP9 RANGAP1 RANGRF RAP1A RAPGEF1 RAPGEF6 RARA RASA2 RASA3 RASAL3 RASGRP1 RASGRP2 RASSF1 RASSF5 RB1CC1 RBBP6 RBCK1 RBIS RBL1 RBL2 RBM23 RBM26 RBM27 RBM33 RBM34 RBM38 RBM39 RBM4 RBM42 RBM43 RBM5 RBM7 RC3H1 RC3H2 RCL1 RCN2 RELA RER1 RESF1 RETREG1 REXO2 REXO4 RFLNB RFTN1 RGCC RGL4 RGS1 RGS10 RGS19 RGS2 RHBDD2 RHOA RHOF RHOG RHOT2 RIC8A RICTOR RILPL2 RIN3 RING1 RIOK3 RIPOR2 RLF RLIM RNASEH2B RNASEH2C RNASEK RNASET2 RNF103 RNF11 RNF138 RNF139 RNF145 RNF149 RNF166 RNF167 RNF169 RNF181 RNF187 RNF19A RNF220 RNF38 RNF44 RNF5 RNH1 RNMT RNPS1 RO60 ROMO1 RORA RPA2 RPA3 RPF1 RPIA RPL14 RPL15 RPL17 RPL21 RPL23 RPL26 RPL27 RPL27A RPL29 RPL3 RPL35 RPL36 RPL36A RPL37 RPL37A RPL38 RPL4 RPL7L1 RPL8 RPLP0 RPN1 RPN2 RPP21 RPRD1B RPS10 RPS11 RPS13 RPS17 RPS18 RPS2 RPS20 RPS21 RPS27 RPS29 RPS4Y1 RPS6KA3 RPS6KB1 RPS6KB2 RRAGA RRP15 RRP1B RRP7A RSAD1 RSBN1L RSRC1 RSRC2 RTCB RTF2 RTN3 RUNX3 RWDD3 RYBP RYK S100A10 S100A11 S100A4 S1PR1 S1PR4 SAFB SAMD8 SAMHD1 SAR1A SARAF SARNP SASH3 SAT2 SBDS SBNO1 SCAF4 SCAF8 SCAMP1 SCAMP2 SCAMP3 SCLT1 SCML4 SCNM1 SCP2 SDAD1 SDE2 SDF2 SDF4 SDHA SDHAF2 SDHC SDR39U1 SDR42E2 SEC11A SEC11C SEC13 SEC61A1 SEC61B SEC63 SECISBP2L SELENOF SELENOH SELENOW SELL SELPLG SEM1 SENP2 SENP5 SENP6 SENP7 SEPTIN1 SEPTIN2 SEPTIN6 SEPTIN7 SEPTIN9 SERINC3 SERP1 SERPINB9 SESN1 SET SETD5 SF3A1 SF3A2 SF3A3 SF3B2 SF3B4 SFI1 SFPQ SFT2D2 SGF29 SGK1 SGK3 SGTB SH3BGRL SH3BGRL3 SH3GLB1 SH3YL1 SHFL SHISA5 SHISAL2A SHKBP1 SIAH2 SIGIRR SIK3 SIRAL2 SIRT1 SLBP SLC25A3 SLC25A36 SLC25A37 SLC25A38 SLC25A39 SLC25A46 SLC25A5 SLC25A6 SLC2A3 SLC2A4RG SLC35H1 SLC37A3 SLC38A2 SLC39A10 SLC44A2 SLC4A1AP SLC4A7 SLC7A6 SLC8B1 SLIRP SMAD4 SMAD7 SMAP2 SMARCA4 SMARCA5 SMARCB1 SMARCC1 SMARCC2 SMARCD1 SMC3 SMCR8 SMG6 SMIM12 SMPD1 SNAP23 SNAPC5 SND1 SNF8 SNIP1 SNRNP200 SNRNP27 SNRNP40 SNRPA SNRPB2 SNRPC SNRPD1 SNRPD2 SNRPD3 SNRPE SNRPN SNW1 SNX1 SNX13 SNX17 SNX20 SNX3 SOD2 SON SOS2 SP110 SP3 SPAG7 SPATA13 SPCS1 SPCS2 SPCS3 SPG21 SPINT2 SPN SPNS1 SPOCK2 SPOP SPSB3 SPTY2D1 SQSTM1 SRA1 SREK1 SREK1IP1 SRGN SRI SRP19 SRP68 SRP9 SRPK2 SRPRA SRRM1 SRRM2 SRRT SRSF10 SRSF3 SRSF5 SRSF6 SRSF7 SRSF8 SRSF9 SS18L2 SSH2 SSNA1 SSR1 SSR2 SSR3 SSRP1 SSU72 ST13 ST3GAL1 ST3GAL5 ST6GAL1 ST8SIA4 STAG1 STAG2 STARD3 STAT1 STAT5A STAT6 STIM2 STING1 STK17B STK24 STK38 STMN1 STMN3 STMP1 STOML2 STRADA STT3B STX10 STX16 STX17 STX5 STXBP3 SUCLG1 SUCO SUMO2 SUN2 SUPT4H1 SUPT7L SURF4 SUSD3 SUZ12 SYAP1 SYF2 SYNE2 SYNGR2 SYPL1 SYS1 SYTL1 SYTL3 TAB2 TACC3 TADA3 TAF10 TAF11 TAF15 TAF2 TAGAP TAGLN2 TALDO1 TANK TAP1 TAPT1 TARDBP TASOR TASOR2 TBC1D10A TBC1D10C TBC1D15 TBC1D4 TBCA TBCB TBL1XR1 TBP TC2N TCAF2 TCERG1 TCF7 TDG TECPR1 TECR TENT4B TERF2 TES TESPA1 TET2 TEX264 TFAM TFRC TGIF1 THAP12 THAP4 THAP7 THEM4 THOC1 THOC3 THOC7 THRAP3 THUMPD2 THYN1 TIAL1 TIMCC TIMM10 TIMM10B TIMM13 TIMM17A TIMM17B TINF2 TIPARP TIPE1 TKT TLE4 TLE5 TLK1 TLK2 TM9SF3 TMBIM1 TMBIM4 TMBIM6 TMC6 TMC8 TMED10 TMED2 TMED5 TMED9 TMEM107 TMEM109 TMEM123 TMEM134 TMEM147 TMEM14B TMEM14C TMEM160 TMEM165 TMEM167A TMEM170A TMEM179B TMEM203 TMEM204 TMEM208 TMEM223 TMEM230 TMEM238 TMEM242 TMEM243 TMEM248 TMEM259 TMEM41B TMEM50A TMEM59 TMEM9B TMIGD2 TMOD3 TMPO TMSB4X TMUB1 TNFAIP8 TNFRSF10A TNFRSF14 TNIK TNIP1 TNRC6A TNRC6B TOB1 TOM1 TOMM22 TOMM5 TOMM6 TOMM7 TOP2B TOR1AIP2 TOX4 TP53BP2 TP53INP1 TPGS1 TPI1 TRA2A TRA2B TRABD TRADD TRAF3 TRAF3IP3 TRAPPC1 TRAPPC10 TRAPPC3 TRAPPC5 TRAT1 TRIM13 TRIM23 TRIM33 TRIM4 TRIP11 TRIP12 TRMT112 TRPM7 TRPS1 TSC22D3 TSC22D4 TSFM TSLIG2 TSLIG3B TSN TSNAX TSPAN14 TSPAN3 TSPYL4 TSSC4 TTC14 TTC19 TTC7A TTN TUBA1B TUBA4A TUBB TUBB4B TUFM TUG1 TULP4 TUSC2 TWF2 TXLNG TXN2 TXNDC12 TXNIP TXNL4A TYW5 U2AF2 U2SURP UBA1 UBA2 UBAC2 UBALD2 UBASH3A UBE2E3 UBE2G1 UBE2H UBE2J2 UBE2K UBE2L6 UBE2Q1 UBE2R2 UBE2S UBE2V1 UBE2V2 UBE3A UBIAD1 UBL3 UBL5 UBL7 UBLCP1 UBQLN2 UBXN1 UBXN4 UBXN7 UCP2 UGCG UGP2 UHRF2 UQCR10 UQCRC1 UQCRC2 UQCRQ URI1 URM1 USE1 USF2 USF3 USP11 USP12 USP15 USP24 USP3 USP34 USP36 USP39 USP4 USP7 USP9X USP9Y USPL1 UTRN UTY VAMP2 VAMP8 VCP VDAC2 VHL VIM VIRMA VMA22 VPS13A VPS13B VPS13C VPS26A VPS26B VPS28 VPS35 VPS36 VPS51 VRK1 VSIR VTI1A VTI1B WAC WAS WASF2 WASHC1 WASHC3 WASHC4 WBP1 WBP11 WBP2 WBP4 WDR1 WDR20 WDR26 WDR43 WDR45 WDR45B WDR48 WDR70 WDR74 WDR83OS WHAMM WIPF1 WIPI2 WRN WSB1 WTAP WWP1 XAB2 XBP1 XPO1 XPO6 XRCC5 XRCC6 XRN1 YAF2 YDJC YES1 YIPF3 YME1L1 YPEL5 YRDC YTHDC1 YTHDC2 YTHDF2 YTHDF3 YWHAB YWHAE YWHAQ YWHAZ YY1AP1 ZAP70 ZBTB1 ZBTB10 ZBTB11 ZBTB21 ZBTB24 ZBTB7A ZC3H7A ZCCHC10 ZCCHC17 ZCCHC2 ZCCHC8 ZDBF2 ZDHHC12 ZDHHC20 ZDHHC5 ZEB1 ZFAND1 ZFAND2A ZFP36 ZFP36L1 ZFP36L2 ZFP90 ZFP91 ZFX ZHX1 ZKSCAN1 ZMAT2 ZNF101 ZNF136 ZNF146 ZNF160 ZNF22 ZNF267 ZNF274 ZNF280D ZNF292 ZNF302 ZNF32 ZNF326 ZNF331 ZNF350 ZNF394 ZNF407 ZNF430 ZNF431 ZNF451 ZNF507 ZNF524 ZNF581 ZNF639 ZNF644 ZNF652 ZNF708 ZNF766 ZNF791 ZNF805 ZNF83 ZNF830 ZNF92 ZNFX1 ZNHIT1 ZNHIT6 ZNRD2 ZRANB1 ZRANB2 ZYX
Column: jci-134-177492-s269.xlsx-CD4-CD4_4

Paper: PMC11405034 (part 3 of 4)
